Paper: PMC5796174
Gene lists read by software from the paper's tables and supplementary files (Rummagene). Names were converted to human gene symbols, whatever the organism studied; row order is not kept.

Column: ijms-19-00225.nxml--cDNA
Caption: Primer sets for human genes used in this study are listed in **Table 1**  Primer sets for qPCRCYP1A1ReverseRUNX2ALPCXCL12CXCR4PHEXOCN
Genes (6): BGLAP, CXCL12, CXCR4, CYP1A1, PHEX, RUNX2
